Source: Rummagene, which extracts columns of genes from supplementary tables. Genes are given as human symbols even where the study used another organism, and not in the table's order.

Genes (10): ABCC6 CDC123 NIBAN2 PLD2 ISYNA1 SLC17A5 SNAPC1 AP3D1 RTN4RL2 SLC4A11
Column: Data_Sheet_3.xlsx-eQTL_wholeBlood-Unnamed_3
Caption: Click here for additional data file

Genes (13): CAMK1D RPL12 DNAAF9 ITPA ZNF79 NOMO3 SNAPC1 SLC2A8 TIMM10 ELL MTO1 PLD2 AP3D1
Column: Data_Sheet_3.xlsx-eQTL_wholeBlood-Unnamed_7
Caption: Click here for additional data file

Genes (12): SNAPC1 SLC2A8 TIMM10 AP3D1 ZNF79 DNAAF9 ELL ITPA PLD2 MTO1 RPL12 NOMO3
Column: Data_Sheet_3.xlsx-Sheet1-CAMK1D
Caption: Click here for additional data file

Genes (19): CDC123 POTEA ABR STYXL1 WWOX NIBAN2 RTN4RL2 PLD2 AP3D1 SPATA7 SLC4A11 OR8D1 ABCC6 OR8G1 OR8G5 SNAPC1 CNTN2 SLU7 LAMA5
Column: Data_Sheet_2.xlsx-eQTL_bloodVessels-Unnamed_4
Caption: Click here for additional data file

Genes (25): RPL12 POR SLU7 PLD2 ITPA VWA5A TIMM22 ZNF232 ENO3 CABLES2 DSTYK GP1BA TIMM10 TMCC2 SLC43A1 WWOX ZNF79 CDC123 CLEC3A AP3D1 SNAPC1 FNTA SPATA7 LAMA5 NOMO3
Column: Data_Sheet_2.xlsx-eQTL_bloodVessels-Unnamed_8
Caption: Click here for additional data file

Genes (24): TIMM22 VWA5A AP3D1 SLC43A1 WWOX DSTYK NOMO3 SLU7 ITPA ZNF79 ENO3 LAMA5 TIMM10 SPATA7 ZNF232 GP1BA CABLES2 FNTA SNAPC1 POR RPL12 CLEC3A CDC123 PLD2
Column: Data_Sheet_2.xlsx-Sheet1-TMCC2
Caption: Click here for additional data file

Genes (81): CRTAM SIK3 GALNT17 PLEKHM3 NIBAN2 MUC3A POMT2 PUM3 PLD2 AP3D1 KDM4C OR51F1 EFCAB3 CELSR2 SNAI1 CDYL2 SLC13A1 ITGAE CSMD3 MYOM2 ZNF280D CYP11A1 SLC4A11 CHRNA10 ABCC6 FBXO15 CDC123 TLE4 GSG1L SGCD RTN4 RTN4RL2 NUP98 CNTN2 KIAA1755 RASA3 ZBTB40 ISYNA1 NLRP8 STYXL1 PTCHD3 ZNF836 HMCN2 SPATA7 TUBGCP2 COL16A1 ATM ACTMAP TNIK GABRR1 FAH ATP2B2 OR5AC2 AGR2 CRYBG2 SNAPC1 BCHE OR8G5 WWOX CARD19 SEC13 OR8D1 FRMD3 PNPLA6 ABCA3 KRT74 SHC2 OLIG2 TMEM171 ABR IL7 PSEN2 OR8G1 POTEA SLC7A7 LAMA5 SLC17A5 TBCEL SLC6A17 RPF2 SLU7
Column: Data_Sheet_1.xlsx-ResultsEndpointFisherTest_txt-Unnamed_5
Caption: Click here for additional data file

Genes (11): SLU7 ITPA NOMO3 AP3D1 VWA5A TIMM22 CDC123 POR FNTA SPATA7 SNAPC1
Column: Data_Sheet_1.xlsx-ResultsEndpointFisherTest_txt-Unnamed_20
Caption: Click here for additional data file

Genes (7): PLD2 SNAPC1 TIMM10 MTO1 ELL AP3D1 CAMK1D
Column: Data_Sheet_1.xlsx-ResultsEndpointFisherTest_txt-Unnamed_21
Caption: Click here for additional data file

Paper: PMC5723302
